Paper: PMC9647139
Source: Rummagene, which extracts columns of genes from supplementary tables. Genes are given as human symbols even where the study used another organism, and not in the table's order.

Column: fonc-12-1009193.nxml--Gene
Caption: genomic biomarkers predictive of response to FDA-approved or investigational therapies in other indications ( **Table 1**)  Chordoma mutations reported in genes of potential therapeutic significancePIK3CAHomozygous DeletionMissense (n=2)MissensePTENFrameshift IndelNonsensePIK3R1BRCA2RearrangementCHEK2ATMPALB2SMARCB1PBRM1Structural Variant (n=5)Indel (n=4)ARID1AIndelARID1BARID2SETD2Structural Variant
Genes (13): SETD2 CHEK2 PBRM1 ARID1A BRCA2 ATM PIK3R1 PALB2 SMARCB1 PTEN ARID2 ARID1B PIK3CA
